Paper: PMC12592350
Source: Rummagene, which extracts columns of genes from supplementary tables. Genes are given as human symbols even where the study used another organism, and not in the table's order.

Column: 42003_2025_8907_MOESM1_ESM.pdf-0-KDM6A
Genes (25): DNMT1 DNMT3B KDM1B KDM2A KDM2B KDM3A KDM3B KDM4B KDM4C KDM5A KDM5B KDM5C KDM5D KDM6B KDM7A PHF8 PRMT6 SETD1B SETD2 SETD5 SETD7 SUV39H2 TET1 TET2 TET3

Column: 42003_2025_8907_MOESM1_ESM.pdf-11-Antigen
Genes (9): EP300 ICAM1 KAT6A KAT6B KAT7 PECAM1 PTPRC SNAI1 STAT3
